Paper: PMC7486102 (part 2 of 3)
Source: Rummagene, which extracts columns of genes from supplementary tables. Genes are given as human symbols even where the study used another organism, and not in the table's order.

Column: aba1190_Table_S1.xlsx-DEGs-Unnamed_7
Caption: aba1190_Table_S1.xlsx
Genes (1398): ARSA, CRLF1, IFI35, MYO1D, COL6A2, FJX1, PTGER1, TNFRSF12A, BDKRB2, MAP6, MEF2D, SNTB1, TRIM7, ARID5A, INMT, OSCAR, HSPA12A, KRT14, PIGZ, ADAMTS4, HIVEP3, ADIRF, RIN3, HADHB, BTN3A1, SH3YL1, BAALC, DECR2, CPPED1, RAMP1, CDK14, ARMCX2, KIRREL3, SDC3, CCDC74A, LOC728392, CPAMD8, PKD1, GSTM5, MRPS6, GJB2, KAZN, MYL5, KIFC3, CCDC102B, RAB37, IL27RA, SLC22A17, SMOX, NDNF, MUC5AC, ARHGEF19, CDK5R1, ZBTB7C, PHLDA2, COL18A1, SH3RF3, NT5E, VEPH1, C1orf21, ATP8B1, CCNG2, PARP14, RHBDL1, EFEMP2, SLC16A3, ARRDC2, HLA-E, PTPN13, GPR153, TNFRSF19, PTGIR, ZNF521, ADAM33, CYP27C1, PODN, CLBA1, GBA1, RRAS, LRRC27, GSDME, GREM1, PMAIP1, GBP3, CCBE1, AK1, CNFN, VKORC1, PCOLCE2, PDGFRL, LYNX1, SP140L, NKX3-1, TMEM45A, FGF2, CLIP2, CD68, CORO2B, ICAM2, KLF9, SLC35E4, OSBPL5, SH2B3, ADGRB2, HSPB8, FOSL1, MOB3A, MDGA1, GCNT3, DGLUCY, MAPKBP1, TNFSF4, NBL1, ARNT2, FGFBP2, ADCY9, CPNE7, ABAT, WNT7B, MAP1A, KIAA1549L, UBA7, TRIM46, PAMR1, NABP1, TIMP2, TSHZ3, DDR2, PFKFB3, PIP5K1C, HPCAL1, MYOF, TFEB, VIPR1, NTM, CMPK1, MXD1, COL7A1, KISS1, GABARAP, TRPV2, SLC67A1, KLHL29, PPFIBP2, PLA2R1, PHF1, ATP6V0E1, ASPHD1, GPR161, SMARCA2, PHC2, KCTD11, COL1A1, RUNX3, TSKU, NGF, IRAG1, LAYN, GNPTG, HLA-A, TRAF1, LXN, GPX8, THSD4, FAM89B, LGALS3BP, DAAM2, NPTXR, ARB2A, C1QTNF5, PIK3IP1, PDCD1LG2, DTNA, GNA14, HR, MSC, ZNF688, SMIM29, TRIB1, ENG, HSPB7, REEP3, GALNT5, SMARCD3, OS9, HS3ST6, SLC37A2, ZDHHC1, AFAP1L2, TFPI, PLAUR, DCBLD2, ROBO3, SIL1, MFSD6, LTBP2, CUEDC1, EVA1B, CALD1, ARRDC4, OSR1, WFDC1, DAP, ZFP90, FCRLB, HLA-B, SLC35G2, ING4, HEYL, ARHGEF9, STARD8, FITM2, TRIM34, SIX1, SYT11, PLEK2, LACC1, THBS2, SLC39A6, CASP7, NUPR1, CST1, COL3A1, PLEKHH3, PDE5A, TAPBPL, NAV3, CD63, HHEX, BST2, ELN, IFIT3, SERPINF1, GIPR, FAM20C, ACADVL, TGFB2, CABLES1, FAM107B, COL5A3, H2AC6, IGFBP7, DUSP18, PDCD4, SFRP1, FKTN, TESK1, TSPAN11, BRSK1, CRYAB, ZFYVE28, MYCBP2, ROBO4, TMEM204, IFIT2, SLC39A13, QPCT, TBX3, SSH1, NLRP1, CAB39L, ANTXR2, AMIGO2, TP53I11, ITPRIPL2, PPP2R3A, DRC10, PSME2, TMEM132B, SDSL, SHANK3, SH3KBP1, DKK1, UBALD2, SLC6A9, SLC2A12, CCDC9B, SPARC, TNS2, PXK, COL13A1, CCND1, FN1, GPNMB, ACTA2, FBLN1, MORN2, UBTD1, PGPEP1, PKP1, PTPRE, MAFF, ZFP36L1, CYSRT1, CD58, ADGRL4, WDR45, WASF3, CERCAM, CRAT, SLC35B2, MBNL1, GBP1, BPGM, DNASE2, ENHO, MMP24OS, PITX1, TAGLN, MXD4, GNPDA2, HLX, RBM24, MSX1, ABCD1, BTN3A3, IRX3, ARHGAP24, ZFP28, HTRA3, TNFAIP3, CBR3, INSC, AHR, LMF1, CYBRD1, RGMB, RNASEL, EVA1A, PRKCE, AMOTL1, PTX3, CLMP, FGD5, FAM162B, TIMP3, MAML3, C2CD2, PRDM8, TNFRSF11B, CD59, PTRH1, ITGA11, IL6, RIN2, DNAAF9, GPR39, MAPRE3, CTSK, FSTL3, EBF4, PRRX1, KCNMA1, LARP6, ELFN1, TCF4, ABLIM3, SLC25A37, CRIM1, PEA15, PRR29, UACA, BDKRB1, ELK3, NEURL1B, C11orf91, RGS3, A1BG, DIAPH2, SRPX2, MR1, BTBD9, CXCL12, GIPC3, BTD, SLFN11, SMPD1, IL7R, IFNGR1, ABHD14B, MAFK, ERRFI1, RNH1, CAPN3, ITGBL1, SPACA9, ARHGAP22, MSRA, STOML1, ASS1, ITPKA, SIAE, NAB2, TPM2, DYRK4, CYS1, KCND1, ALPK1, VIM, SH3BP2, APCDD1, CSPG4, AP5Z1, B4GALNT4, HSPB1, ARHGEF17, NR1D1, STC1, H2BC21, DUSP7, RASA3, FCHO1, FBLN7, ANG, NNMT, ARMCX6, SLC20A1, FSD1, C1QTNF1, ARMCX3, PRRT1, PENK, DIRAS1, AK5, LAMB2, EEF1AKMT3, EBI3, EEPD1, EPAS1, TTC8, UBXN6, ACE, LGALS1, APCDD1L, JOSD2, STX1A, ACYP2, PRRT2, DHX58, SATB1, OAS3, FOXL1, LRP10, ITPRIP, GATA6, IL15RA, PLAU, RAB11FIP5, DDX60L, TTLL11, TNFSF12, SCNN1D, NFE2, TBC1D19, TRNP1, STAP2, AKR1B1, BICC1, ADRB2, FOSB, SPRED3, TTC3, HSD11B1L, C11orf96, S100A2, SNPH, MYLK, PXYLP1, IRAK2, FAM229B, ADAMTS2, MPG, HOMER3, SULF1, UBE2B, SH3PXD2A, ALPK2, CSF1, TNFAIP2, MAN1B1, CXCL2, LRRK1, GAA, EDNRA, RAB29, AZGP1, CTSS, KIF26B, CDC42EP4, SLC9A5, MAN1A1, MINDY4, ANXA6, MICAL2, MPV17, TSPAN1, PSMB10, HSD3B7, MRC2, TMEM263, SECTM1, FEZ1, HIC1, C1orf216, IL20RB, SCARB2, NDRG4, BID, GRIK2, NPAS1, KCNC4, CCND3, H1-2, ACKR3, SPON2, SELENOM, CRADD, IBSP, VEGFA, NETO1, TFDP2, TBC1D2, DPP7, SPRR3, FBN1, INKA1, PHF21A, SERINC3, RGL2, CLEC11A, RTL6, MED8, THEMIS2, CYB5R1, OASL, ADAMTS10, MEGF6, HSD17B14, MAST4, HEG1, LTK, MXRA8, PTHLH, KCNIP3, DNAAF19, INHBA, TMEM255B, RAB13, SLC22A4, HERC3, G0S2, ABCA2, SEMA5A, CHAC1, LOXL2, CEBPB, ZKSCAN1, TTC9, ZBTB38, FMNL3, SLC2A10, SP100, MAN2B2, ZFP36, IFIT1, TGFBR2, TRHDE, RNF152, KLK12, SH3BGRL3, KCNAB2, BACH1, MBD2, DYRK2, PSME1, LMOD1, PSD3, DLL1, SAMTOR, FAP, ACP5, PRR16, TPPP3, SP110, TBC1D8B, TRPM4, MANEAL, SLC8B1, GDF1, TMEM54, AEBP1, TMEM59, ACOX3, CAV1, KLK13, KCNF1, UBE2L6, DUSP1, SLC12A8, DMPK, DRP2, ALCAM, SERPINB8, ERAP1, CCL2, GPRIN1, SPINK1, WHR1, PSMB9, ATG16L2, THBS1, HSPG2, WNT2, MAPK11, IL1R1, VAMP2, TERF2IP, FYN, RFTN1, PACS1, NECTIN3, GADD45A, KCNJ12, TCEAL1, TSPO, CREB3L2, C2orf81, NDN, HCN2, SLC5A3, TBC1D17, EGR2, KRT3, S1PR2, RHBDF2, APBB1IP, TTLL1, FAM43A, CARD6, MAP1LC3A, ISLR2, TPCN1, ALDH1L2, NIBAN1, AMPD2, CDK20, GSTM2, OVOL1, NDRG1, MGAT5, TAP2, NFATC2, TSNARE1, SEC14L2, ABR, GNG11, PSCA, VAMP4, FBXO32, MSRB3, TMEM121, ITGA8, EVI5L, NXPH4, ID4, CBX7, DRAP1, FMN2, GRAMD2B, PLPP2, ST6GALNAC6, AQP1, TIMP1, DOK1, ISG20, GLT8D2, TEAD1, TFPI2, TRADD, IDS, MYL9, SERINC2, LZTFL1, TENM4, MAGEH1, PARVA, LCN2, PTGDS, COMP, TPP1, TBX2, INSYN2B, RAB32, GAS2L1, FIBIN, ZBTB7A, CSF2, CLIC5, VSTM4, FAM167A, STEAP3, PHACTR1, FLT1, MAMLD1, WNT5A, ECM1, DCLK2, OLFML2A, HFE, ARHGEF40, PLD3, ARHGEF25, LRRC23, TMEM35A, LYSMD2, FLG, PLA2G4C, KCNN4, PPARA, P4HA2, MFAP2, CNN1, C1R, SOCS5, PDE4A, MBOAT7, YPEL5, LRRFIP2, KLK14, LY6G6C, ELL2, ZBTB47, MARCHF4, B3GALT6, PDK4, ALDH3A1, PTGER2, CTIF, ABCC3, IDUA, TRIM16, CST6, LPXN, SGIP1, IQSEC2, ATF6B, CSRNP1, C3, RUSC2, CAT, LOC728743, DCHS1, OSBP2, AMPD3, CTHRC1, TK2, PAPPA, LRATD1, CA12, COL6A3, SBSN, CYB5D2, PPP2R5B, FOXF2, ZFPM1, KRT6A, SPSB1, ADORA1, SLC16A4, MX2, SERPINE1, SIRT2, SLC27A1, HLA-C, RCAN2, KIAA1755, TMCO4, HTRA1, CDKN1A, ZNFX1, SCN1B, RECK, PSMB8, PGM2L1, GMPR, CDC42EP5, AZIN2, TMEM59L, CES4A, HS3ST3B1, FCHSD1, MXRA5, CMPK2, PHOSPHO1, MAP3K5, COL1A2, CEMIP, SNED1, ADGRG1, PRELP, PPM1J, TYMP, CD248, EVC, HBEGF, GEM, VSIG10L, ADAMTS14, FBXO25, JAZF1, PDK2, NFKBIZ, NOL3, PSG5, SOCS1, LDB2, HES4, VAT1L, DUSP5, SRGN, CFL2, XYLT1, EPS8, CLDN11, SLC6A3, ZCCHC24, MAP3K7CL, LY6D, GAS1, SPRR1A, CDKN2B, NR2F1, SLIT3, C6orf15, POU2F2, TNFRSF6B, B4GALNT1, TTC33, TICAM1, APOBEC3G, NFIX, FRY, MMP28, DCN, ABHD2, VPS37D, LIMA1, SLC43A1, SOD3, SORCS2, GJD3, F2RL2, EREG, CBX6, CACNA1C, BSDC1, CD44, NIPAL2, RSU1, GAS6, PDLIM4, SYNPO, GALNT14, RABAC1, C19orf12, KAZALD1, ITGA3, SCG5, ADAM9, IFT20, F2R, ZC4H2, PEAK1, SMIM14, P2RY2, PRAF2, GLIS1, NGFR, SHOX2, JUNB, ISG15, AHRR, RELB, PTPRN, SH3GL2, ASPH, UBL3, TCEA3, FKBP10, SH2B2, PLBD2, ARHGEF10L, NFATC4, SYNDIG1, SMAGP, PLPPR2, LZTR1, FCRLA, SCFD2, RARG, SPRYD3, CDR2L, NOTCH3, FLT3LG, COMT, VEGFC, MMP14, TGFB1, SHISA4, IRF9, DOC2B, TBC1D2B, CALCOCO2, BMF, AKR1B10, REXO2, SUGCT, RELA, P4HA3, OLFML2B, MMP11, PLXNB3, TMEM243, C1S, GPSM1, BHMT2, TCIRG1, CHRD, UBE2E3, KCNG1, CYB5A, PHETA2, SLPI, VASN, SOD2, PPARD, ARC, COL4A1, ZBTB4, SQSTM1, ANGPTL4, GDF5, ZNF287, POLD4, TCEAL7, PRRT4, MVB12A, NR2F2, SHC1, PIK3CD, NEXN, TLN1, CCDC91, MGP, DIO2, ESM1, LRP1, PSG4, NCF2, COL5A1, SOX9, WNT9B, ITGA5, LTF, SPNS2, FBXL8, HRH1, TNFRSF10D, OAS2, GFPT2, CDK17, INSIG1, SNX29, PHLDB1, LOXL1, SGCB, MICALL2, LYPD2, PIANP, TGFB3, TPO, HES1, BORCS7, CEND1, ICAM1, SAMD14, CMKLR1, COL15A1, RRAGB, DLL4, VAMP5, LIN7B, FKBP9, TOX2, LURAP1L, ZNF226, MVP, CCDC92, BGN, ENKD1, MOCOS, SIRPA, FBXO4, BNIP3L, C14orf132, MEAK7, L1CAM, CCN1, CTF1, IL17RC, KIFC2, MAN1C1, RAB22A, RABEP2, CLIP4, GLIPR1, TMEM219, PANX2, SEZ6L2, TMEM200A, NCOA7, S1PR3, MAP4K5, ACSS1, IFI27L2, ELOVL1, TNS1, TAP1, CAMK1, RNASE4, C10orf105, SPOCK1, ZNF667, IL11, ALDH5A1, CD14, FAXDC2, PPP1R3F, SSPN, CTSB, TENT5A, PLEKHF1, LOXL4, NANOS3, ATP6V1B2, RFX8, CDK19, KLK1, TSPAN5, DENND3, GPC1, COL21A1, ITGB3, COL27A1, SEPTIN4, SQOR, KCNE4, LOXL3, EPDR1, AXL, HBP1, CKM, IL11RA, CDH13, TUSC1, RNF149, TMEM132D, HSPB6, OPRL1, MIMS2, SYNE3, FYCO1, FCGRT, ATP2B4, H2BC12, FGF5, CNRIP1, IFIT5, RCN1, APPBP2, FOSL2, CAV2, MNT, QSOX1, EFEMP1, ZNF575, CD40, STX10, TNFRSF14, PALM2AKAP2, ADAMTS5, CXCL1, DNPEP, GPR162, SCUBE3, TXNRD3, SSC5D, FRMD6, P2RX4, ECE1, B3GNT9, CCDC74B, SNAI2, FGF1, WNT5B, KLF6, PLEKHA4, NFE2L3, ALDH3B1, ENPP2, PTGS1, TMEM9B, TNFRSF1A, TMED3, TSPAN14, STX4, ALAD, PRSS3, MASP1, CPED1, ARHGAP30, NPTX1, SUN2, CD52, CFH, PLAC9, PDE8A, CLDN5, MRGPRF, TRABD2A, SFXN3, SYNJ2, GABARAPL1, GPR68, HNF4A, ZDHHC11B, WNT11, SLC38A5, THBS3, SLURP1, COL16A1, ZEB1, RPS6KA3, EPOP, COL6A1, ODF2L, PCDHB14, EMILIN1, TMEM26, ZDHHC14, TGFBR3L, FOXF1, XAF1, COX7A1, PDGFRB, ADAM12, NET1, GNG12, SEMA7A, SBF2, BMERB1, FHOD3, ANTXR1, F10, CH25H, MEIS3, PDE1C, RCN3, ATL1, COL4A2, PLEKHA2, IGDCC4, PARP10, FZD2, ATOSB, FRMD4A, SARM1, CYP1B1, DAZAP2, WWTR1, CTSA, COL12A1, PRICKLE2, LDOC1, SYNC, EHD2, CD82, NAV1, CSMD2, FGR, MOK, CAMKK1, TNC, MMP3, SLURP2, ROR2, EGR1, SYDE1, PCBP4, WIPF1, ITGA4, ZNF503, NOS3, HLA-F, EPS8L1, CYP26B1, CIART, VDR, CYB5R3, DMWD, DKK3, H2BC5, ZNF469, RPTN, LZTS1, FOXC2, CYGB, GPAT2, STAT6, KLHL24, TMEM8B, ANPEP, FABP3, DUSP2, UCN2, CDKN2D, GLIS3, PDGFRA, SYNGR1, TANC2, SPATA13, GDNF, NIPAL3, OXTR, HDAC5, GSTO1, IER3, ST3GAL5, RIPOR3, HSPB3, CLIP3, PCSK6, THBD, CXCL8, SLC7A14, PRKAA1, ENOX1, STMN2, PRKCA, SPOCD1, EHD3, STK17B, SPHK1, CCN4, EXTL1, SIPA1L1, IFI6, ITGB7, DAB2, SLC9A7, PFKFB4, SLFN5, MICA, VAMP3, BTN3A2, GSTM3, SMAD3, DECR1, MYO1E, RIGI, CTSO, EDEM3, APOL6, ZNF365, NHSL2, LY6K, MAL, SELPLG, STRA6, SERPINB2, SOCS2, IL1B, CYP4V2, PLPP7, FHL2, P3H3, BMP1, CDSN, SMIM3, TMEM119, TLCD2, FBXL17, LTBP3, CPA4, PI3, RAC2, COPZ2, C3orf80, TMEM98, DYRK3, IGFBP5, LRFN3, ORAI3, MEDAG, MOB3C, MLPH, CYP27A1, NHERF2, APPL2, DNM1, CXCL6, TWIST2, FBLN5, CYB5R4, CPQ, NMRK1, ADGRA2, CLEC3B, CALHM5, CHST15, NCS1, BMPER, IFI30, CEACAM5, CDX1, FAM114A1, MGST3, GAL3ST4, GRIA3, GCK, MUC1, AGPAT3, RASL12, IRF1, SHF, ZEB2, SMTN, CCDC149, LUM, ZNF333, ARMC9, GRN, SLC1A4, MTSS1, EXT1, LMO7, PTPRM, C11orf68, FBXO41, CAMK1D, IRF2, NTSR1, SLC9A3, METRNL, USP18, CSF3, COL8A2, SLC17A9, B3GALT4, TAPBP, RCAN1, SLC46A3, TSPAN9, CDYL2, KRT16, ETV7, CYB561D1, ZHX3, NFASC, CAMK2N1, CAMK1G, GPR137B, LRRN4CL, ICAM5, GPRC5A, APOL3, OLFM2, CTSL, BFSP1, CCDC107, SHFL, CASP4, ICOSLG, METRN, GINM1, LTBP4, PARP3, MMP1, CHPF2, CSTB, PLXNA3, CREB3L1, RHOJ, TCEAL3, C3orf18, FZD8, DPYSL4, KLK10

Column: aba1190_Table_S1.xlsx-DEGs-Unnamed_8
Caption: aba1190_Table_S1.xlsx
Genes (308): ICAM4, CDCP1, KIAA1671, BMP4, ENDOD1, CPZ, CDC25B, NYNRIN, XPNPEP2, PERP, ASIC1, S100A5, IQCE, IGFBP6, INAFM1, FAM167B, ZBED2, UAP1L1, PMEPA1, AHNAK2, CSDC2, PI16, PHLDB2, KLF2, ISL2, EGFL7, NECTIN4, ARL4C, PXN, ADAMTS12, PYCARD, RNF112, KCNK6, NPC2, RGS10, ZNF467, KRT17, IL19, ST6GALNAC4, ZNF703, ABTB2, PIEZO1, ELF4, BST1, ACVRL1, PCDH1, LAMB3, RHOD, GRHL3, CCDC71L, SIPA1L3, AGPAT2, SMAD7, TMEM143, ZFP36L2, NCOR2, DEPDC7, HOXA11, CDH4, IL32, IGSF9B, HOXA13, ZC3H12A, PRR5L, IL10RB, MAMDC2, SPATA18, UNC5B, GAS7, PIERCE1, STARD10, GFUS, SHROOM4, LGALS3, IGF2, NIBAN2, FMOD, SNTA1, TREX1, HHIPL2, VENTX, AJAP1, TBXA2R, CXXC5, BIN1, PLEKHG5, DUSP10, S1PR1, PSD4, BAIAP2, LYPD3, PLXNB2, MALL, ISLR, MYO18A, ULK1, ITGB4, SIAH2, ID1, IGFBP4, CDC42EP1, PPM1N, SLCO4A1, BATF2, HS1BP3, GAMT, ADAM15, TUBA4A, MBOAT2, OPTN, FKBPL, PRMT2IP, CRISPLD2, TGFBI, FANK1, SLC35F3, BACE2, KIAA1549, SIPA1, RAB3IL1, MPP1, RIN1, SAC3D1, TMEM158, PKP3, ABI3BP, LITAF, STN1, OSR2, PTCHD4, HRCT1, FHL1, TIAM1, CAST, TGM2, NGEF, TOM1L2, PRRX2, KRT7, HSPA12B, FRMD8, SHISAL1, BMP2, INPP5D, FLNC, VGLL3, HES2, LRP11, PLTP, FAM162A, EFNB1, GRK5, RAB36, KRT80, FIBCD1, ANKRD13B, PPP1R13L, PPP1R3C, GJB5, TM4SF1, NACAD, ARSJ, ATP6V1B1, TRPV4, MSX2, MMP2, GDPD5, HS3ST3A1, PAG1, ARHGEF4, ZNF185, PYROXD2, EMP3, SLCO2A1, LRRC8A, SPEG, PEAR1, HES5, MAMSTR, CAVIN3, PRKAG2, DSP, TMBIM1, CDH11, FUCA1, ADAMTS7, PLAAT4, SEMA3F, EHD1, AGFG2, CALCOCO1, TRIM47, IER5, EPHA2, EGFR, EML1, JCAD, CDKN2C, ADAMTSL4, VSIR, VASH1, CITED2, GLIPR2, CRABP2, ZMIZ1, ID2, SDC1, ANK1, DGKA, LAPTM5, ACCS, SACK1G, CCDC159, AHDC1, PCSK1N, RTL5, BLVRB, THEM6, HDAC11, KLF10, LIMS2, CITED4, BCAT1, CAPN2, RBP4, LMNA, IER5L, NFIL3, ETHE1, GADD45B, CALHM2, TIE1, TSPAN2, CLIC3, SVIL, PLK3, PCOLCE, PROCR, PROSER2, DENND6B, FAM50B, DDR1, PAQR8, SPATA20, STARD5, MELTF, P2RY6, PALM, VAX2, BEX1, ALX4, PLAT, RHOB, PHLDA3, ADAM19, ST3GAL4, SOX8, ENTPD2, YPEL3, CLTB, SNAI1, DOCK5, TBX1, RHOF, SESN3, SDC4, COTL1, DPP4, APLP1, TINCR, PTGES, LRRC8E, WNT9A, ANKH, SHB, IGSF9, APOBEC3C, FAM110A, RFLNA, PDLIM2, S100A4, FBLN2, KRT13, NOTCH1, LSP1, PADI1, ABTB1, EMILIN2, PLCB3, HAGHL, BHLHE40, TGM1, TEK, PLXNA2, UBXN11, ADCY4, PLCD3, PLEC, RNASE1, EEF1A2, USE1, RASSF5, SLC31A2, LGALS9, JUN, BTG3, MSI2, S100A11

Column: aba1190_Table_S1.xlsx-DEGs-Unnamed_9
Caption: aba1190_Table_S1.xlsx
Genes (224): KANK3, UGT3A2, AOPEP, TH, SOCS3, TRIM29, MBP, PAQR5, RPS6KA1, AQP3, DIPK1B, S100A10, MYL2, CX3CL1, ABI3, PM20D2, IP6K3, SORL1, FAM174B, KCNK12, TMEM37, CLDN4, KHDC1L, KCNH2, B4GALNT3, RBM47, PRR15, SYTL1, NMNAT2, FXYD6, PRODH, EPS8L2, SMKR1, HAAO, CIMAP3, CRMP1, SLC52A3, TNNI3, NUAK1, ATP8B3, GPRC5B, SVEP1, GABRP, EXOC3L1, TMEM154, CORO2A, MYO1G, ARHGEF16, ATAD3C, LYPD6, MFAP4, RNF144B, SMOC1, ADORA2B, TNNT1, ARHGEF26, DES, PADI2, COL17A1, SFN, SETBP1, EXOC3L2, BIK, FOXD1, TJP2, PLAC8, MTUS2, MST1R, KIF26A, IL6R, PMP22, CALHM3, HPDL, KRT5, MFGE8, EPN3, ZNF395, HPCAL4, CEACAM1, SULF2, NYAP1, SOX18, HEY1, TNS4, ZNF488, NFATC1, ANKRD33B, PITX3, RASIP1, HAPLN3, UPK3B, KRT19, SLC22A2, CAPN8, CDK18, CDH3, MDFI, EDN1, PDGFA, CARD10, LRRC61, SH2D3A, POU2F3, CALY, LPAR5, RAB25, LRRC32, WNT7A, ARHGDIB, INPP5J, GASK1A, PPL, FA2H, HHIPL1, ANKRD1, NCAM1, FGFRL1, PDGFB, MYORG, BTBD3, NPW, WFIKKN1, PDE2A, SPN, EVA1C, GPBAR1, AGER, MSLN, SULT1A1, EMP2, VSNL1, GASK1B, MFAP5, ZNF662, KANK4, SALL1, GRB7, HAUS8, TSPAN18, JUP, GAST, ZNF114, CCDC80, MAFB, PDE9A, MGAT3, MN1, CD70, HRH2, RELL1, HAND1, FOLR1, DOK4, GGT5, ABLIM1, TNNT3, COL14A1, RARRES2, ST6GALNAC1, LNX1, GRHL2, CDC42BPG, MUC4, RHOU, FAXC, EPPK1, OLFML1, GBGT1, TNNT2, FRMD5, KIF17, JPH2, LRRC17, SEMA3B, CACNG4, CPM, CHI3L2, CHST7, CD34, FAM20A, UNC13D, TMEM178A, SSC4D, PRAG1, FOXO6, SNCAIP, NOG, UHRF1, TGM3, PLAAT2, INAVA, ATP2A3, CORO1A, CDON, KRT18, ELF3, RTN4R, PLEKHA7, CCDC85C, PCDH7, FLNB, TNFRSF1B, SACK1H, S100A14, EPB41L4B, RGS2, LDHD, GPX3, MAB21L4, DNAJC22, SH3TC1, CGN, TES, BAMBI, KIF21A, GGT1, LGALS12, PDE8B, PRSS8, ITPR3, GPR15LG, CNKSR1, CRIP1, HCAR2

Column: aba1190_Table_S1.xlsx-DEGs-Unnamed_10
Caption: aba1190_Table_S1.xlsx
Genes (399): SMC2, HES6, DNMT3L, LRRC2, MYLIP, PROC, PODXL, MARVELD2, PCLAF, MERTK, LSR, FBN2, GEN1, CHDH, ZNF620, CDHR1, DENND1B, ATAD5, SGO1, ATP10A, CLDN6, ARHGAP19, LPAR2, MAGI1, FAM241B, GLS2, CEP135, KDM7A, MEOX2, DUSP16, L2HGDH, GVQW3, MYCL, NEURL1, CHD7, SEPHS1, TTK, CTSV, EEIG2, TEAD4, CHMP4C, RIMKLB, ZBTB44, PASK, DSCC1, PHKA1, SMS, ZNF486, DNM3, RFC5, PRAP1, ITPR2, N4BP3, TDRP, PLAAT3, UPP1, MND1, LGR4, JADE1, ZNRF3, SLC16A9, CXCR1, C2CD4C, NAT1, N4BP2, EBPL, NANOGP8, ZNF182, VAMP8, GAL, NKG7, RND1, BUB1B, MATN3, KIAA1958, CENPH, FAM169A, KLHL11, SPC25, LAPTM4B, TMPO, CEP72, RAD51, NDC80, ATP2B1, CDC6, SALL4, PTPN3, MEST, CASP6, HOXD13, AKR1C3, SCGB3A2, HLA-DQB2, DHRS13, ZNF589, SLFN13, NEDD9, LCK, F11R, RND2, PTH1R, GRTP1, KIF4A, CLDN19, TICRR, ZNF296, SNCG, POLQ, SET, HNRNPA1L2, SLC7A8, NANOG, KRT8, TUBB2B, SNRPD1, BRCA1, NUDT15, ZNF587B, PLEKHA8, STXBP2, LSM3, PAICS, PIPOX, PRR22, EPB41, NASP, MYBL2, SPAG5, CRYM, RBPMS2, KLRG2, PDE7A, SLC44A3, TCOF1, NUP107, RTP1, PHGDH, PFAS, CLSPN, SEMA4A, FRAS1, SMIM10L2A, GADD45G, ENPP1, ITLN2, ZNF43, FAM124A, MCM6, CRIPTO3, ISL1, RFC3, ZNF680, KCNMB4, FNBP1L, WDHD1, TMEM65, XPO4, ORC1, MCM4, RAB15, CACNA2D2, PAX9, TNFRSF8, ARID3B, LEFTY2, FOXE1, RNF138, IL18, SMIM43, PRPS1, EPS15, FLVCR1, CD83, PCYT1B, CRIPTO, CARMIL1, HOXD4, CCNB2, MCM2, SLC14A2, DCP2, PTGFRN, CLEC2L, RAD51AP1, CDC20, CENPW, TRIP13, CDT1, DOCK9, GCNT1, LAMP5, GXYLT1, B3GNT7, E2F2, KDM1A, PBX4, TENT5B, PEG10, ANKLE1, MT1E, SFPQ, C19orf33, RCC2, CCDC88C, UTP20, MYL11, RMI2, GYG2, E2F8, HOXD9, RIPPLY3, PCSK9, SLC25A33, GNG4, FILIP1, SUSD2, CCDC125, HPGD, HOXD8, TRIML2, OCLN, DEPDC1B, AP1S2, POLE, VWA1, DLGAP5, SEMA4D, CWF19L1, POLA1, ALG8, BARD1, SLC35F2, LIM2, ZWILCH, REEP6, FN3K, ST6GAL1, HSPD1, BEND3, ANXA3, SETSIP, ALDH1A2, IGSF3, ZNF93, L1TD1, CDCA7, CHTF18, PPIH, FRAT2, SLC5A6, CACHD1, COL26A1, GAN, MAD2L1, FANCA, HCAR1, ERCC6L, FIGNL2, ASRGL1, RENBP, XTBD1, SYT6, EXPH5, TMT1A, FGD3, VANGL2, TROAP, PPM1H, HSPE1, GINS3, CALML4, ZNF552, C7orf57, CYP2S1, RPS6KL1, ZNF100, NCAPH, TIMELESS, PLAAT5, PTMA, TSPAN33, NUP54, RCBTB1, MEIS2, ARHGEF15, HMGB2, GBX2, ADGRL2, FANCD2, TRIM71, HMGN3, FAM78B, BUB1, PKN3, GINS1, PEX1, IL17RD, UTF1, BCL2L12, CENPV, KLF5, OLFML3, WIPF3, CALB1, SKP2, ARHGAP4, ALPP, VRK1, ZNF101, OTUD1, SLC47A1, NRROS, MAP3K9, SLC2A3, SLIRP, MDC1, TFRC, LMNB1, PRTG, HNRNPA1, FGFR4, CPAP, CDC25A, FOXRED2, RBP1, CDC14A, ANK2, TRAIP, MCHR1, NPR1, ACVR2B, SPINT2, CTDSPL, SSH2, MSH6, RFWD3, MCM5, KIF20A, PTPN6, POLD1, PTPRR, HIC2, TNFSF9, MYO5B, ZNF331, TESMIN, NPIPB3, CD24, CRACR2B, LLGL2, SAPCD2, KCNIP1, CEP85, RBM14, MCM10, IQGAP2, RCOR2, PNMA2, MCM3, HOXD1, FLOT2, FGD4, SHMT1, TONSL, WDR62, GINS4, DAPK1, VSIG10, NUP210, HASPIN, CDH1, ANO4, TSPAN15, SLC29A2, C13orf42, PDE4D, SUSD3, SFXN2, FOXO1, DTL, RHPN2, TBCD, MIS18A, SLC25A13, EPCAM, TMEM170A, AURKC, HOXD3, MCM8, ISYNA1, RUNX1T1, TET1, ZNF714, HTR7, XRCC2, ZXDB, IGF2BP1, HELLS

Column: aba1190_Table_S1.xlsx-DEGs-Unnamed_11
Caption: aba1190_Table_S1.xlsx
Genes (360): ASXL3, SERTM1, LSAMP, GALC, CA13, ARGFX, EGLN3, RRAGD, PARM1, B3GALT5, ELOVL4, TNNC1, LRRC1, DNER, TOX, ZNF385D, USP32, TMEM215, APOL4, SCML2, ATRNL1, GDF3, ZNF608, RNF125, FOXA1, SOSTDC1, POPDC1, CERS6, HERC6, PALMD, CDKL5, AGL, ARHGAP8, GNAO1, GRPR, GPAT3, ETNPPL, SERGEF, RESF1, JPH1, ULBP1, ANGPT1, TUBB4A, UTRN, ALG10, BMX, HOMER1, GPC2, MAP7, STRBP, ZNF814, ATP9A, SUPT3H, USP9X, PLCH1, DYNC1I1, MAGI2, ALPL, DNMT3B, TBC1D23, IGF2BP3, SLC27A2, USP24, PODXL2, NLRP12, ST6GAL2, CD302, TRIM54, LPCAT3, FOXI3, MYB, FHDC1, SLC39A10, MT1X, SERPINB9, DRAXIN, CCDC50, COL25A1, GALNT7, TSPAN12, SPINT1, NR4A2, SMAD1, CFAP53, GAS2L3, GSDMC, INSM1, STAMBPL1, CCNO, SCN5A, FOXH1, PARD3, MOB3B, RALGAPA2, MMP15, CD200, KDM4E, PABPC4L, POU5F1B, PLXNC1, RAET1L, CYP1A1, ZNF724, PHC1, ZNF107, DMD, PID1, MAP2, TMTC1, MME, DLX2, TPD52, PHACTR4, LRRC40, PCSK5, TMX1, CA2, ISM2, SOX2, AQP11, GPC4, ALDH1A1, PAK1, LEFTY1, TNFAIP6, FAM221A, TNFRSF11A, POU5F1, FAM9C, CCNJ, STON2, RFX3, ADD2, ELOVL6, AK4, LIN7A, PATJ, PRSS35, HLA-DQB1, FZD5, MMP16, VEGFD, SLC10A4, LRRC8B, EXOC6, PROM1, ESAM, PDE4B, C1orf115, KDR, CXADR, CDO1, CPS1, C3orf52, NFYB, ACTG2, SLC6A8, ZNF92, CEP78, LRRC69, TRIM9, ATP11C, CYP2U1, ISOC1, AASS, HID1, PLCL2, PFDN4, KCTD12, PON2, IL23A, TTYH1, MET, MYEF2, PTGDR, POSTN, ELMOD1, SP9, ITGAL, SEMA3E, BTNL9, ABHD12B, HOXA1, ALPG, SGK1, ZNF253, LIPH, CRYBG1, PPARG, MEF2C, QRFPR, CD36, KBTBD6, CDH2, CHST8, SOX21, NKX1-2, HS3ST5, IFIH1, SPSB4, SPINK5, WNK2, ZNF417, GPAM, HPSE, CNMD, NSG1, LHX9, GCH1, UGT8, LAMC2, MCC, RIMS2, SLC17A8, APELA, USP28, GALNT8, FGL2, ZFHX4, IL31RA, DDIT4L, GLDC, ARTN, TMEFF2, SPTB, AADAT, PITX2, PLPPR4, CTSC, DLL3, ENAH, ARHGAP42, DNAJA4, CLC, ZNF273, DCPH1, CYP2J2, ZNF649, ZNF551, SCUBE2, ATP10D, APOL1, RHBDL3, KLF15, ZDHHC22, C6orf141, MEGF10, AMDHD1, SUSD5, NEGR1, CACNA2D1, PRKAR2B, ROBO1, THEMIS, FNDC5, YES1, CMTM7, NOSTRIN, SEMA3D, MAPRE2, MAP1LC3C, C2CD4A, PAK5, TMEM131L, LEPR, JAM2, PURG, CSGALNACT1, RPAP3, STRN, HOMER2, AKAP7, MT1H, PHLPP2, CP, HCRTR2, PLEKHG1, TACR1, ACADSB, ARHGAP18, IL34, GAB1, STK26, AP1S3, VWA5A, ADGRG6, APAF1, DPPA4, HMGN5, LDLRAD3, FAM234B, USP44, TRPC7, STEAP2, GCA, CELF2, ZNF154, VASH2, PLA2G4A, NPR3, DPYSL5, LIN28A, KIF5A, CCDC85A, MT1G, LGALSL, SYT1, LIFR, AIG1, CFAP95, CDS1, OTUD6B, SEMA6A, SOWAHD, TIAM2, CCDC88A, EPB41L1, SERPINI1, SIPA1L2, UCP1, GUCA1A, TNIK, SLC7A2, RGS5, CTH, GYG1, CES1, KAT7, LONRF1, RBPJ, IRS2, H2BC9, TRIM17, ZNF675, USP37, STMN1, GCNT2, ATP9B, IFI27, HCK, DHCR24, MYCT1, STIM2, GALNT12, TMEM108, OTX1, DCLK1, CHPT1, MT1F, DAB1, PPM1E, ATP1B2, SLC9A9, BRINP2, PLA2G7, APBA1, GSG1, FHIP1A, HERC5, PNCK

Column: aba1190_Table_S1.xlsx-DEGs-Unnamed_12
Caption: aba1190_Table_S1.xlsx
Genes (117): ADIPOQ, TRIM22, HMBOX1, FAT4, PRXL2A, RNF122, UCHL1, STX11, AGA, PROS1, MOXD1, ARHGEF6, SEC23A, GLUL, CHUK, TMX4, NRCAM, MLLT3, TM2D1, HACD4, SCN9A, ALDH1A3, CNKSR3, CNIH2, TCIM, CEMIP2, GNG2, OSGIN2, PAPSS2, LAMA4, CRYL1, DDX60, COL24A1, HDAC9, DPYD, NTN4, CGRRF1, FAR2, DSEL, PTPRK, CDH6, PLCB1, HAS2, COL11A1, SLC16A7, MKX, SAA1, SSBP2, HACE1, EFR3A, ADM2, TMX3, SEMA4F, LOX, KCNQ5, LIMCH1, HTR1B, FETUB, RBP7, HPS5, LRP12, IGFL2, NRP1, B2M, CPXM2, ZNF148, ABHD17C, ANKRD50, APH1B, LTBP1, KLHL8, MSANTD4, NMI, ADPRHL1, PAM, SYNE1, PANX1, RASSF8, NRG1, APOL2, COL10A1, RNF157, CXCL5, BDNF, MORN4, FST, CKAP4, STEAP1, BTG1, RHOBTB1, KCNK2, HMOX1, CXCL3, RND3, SAMD5, SLC8A1, CBLB, ARL6IP5, CD55, ADAMTSL1, PLPP4, SRPX, PTGS2, LIPA, BDH2, TDRD7, ARMH4, DOCK10, GNAZ, PPP1R12B, KCNJ8, SLC43A3, KREMEN1, TLR4, AXIN2, RAB8B, COL5A2
